Paper: PMC6454590
Source: Rummagene, which extracts columns of genes from supplementary tables. Genes are given as human symbols even where the study used another organism, and not in the table's order.

Column: 12881_2019_771_MOESM8_ESM.xlsx-DESeq_brief-Gene_symbol
Caption: TCGA consortium. These results are presented in the Additional files 5, 6, 7, and **8**  Table S4. Differential expression profiles of “TCA cycle” KEGG pathway genes in CIMP-high colon adenocarcinomas compared to non-CIMP tumors (TCGA data). The color scale indicates the degree of change. (XLSX 166 kb)
Genes (11): OGDHL, PC, ACO1, DLST, CS, SUCLG1, SUCLA2, PCK1, PCK2, PDHA1, SDHA

Column: 12881_2019_771_MOESM8_ESM.xlsx-edgeR_extended-Gene_ID; 12881_2019_771_MOESM8_ESM.xlsx-edgeR_extended-Symbol; 12881_2019_771_MOESM4_ESM.xlsx-Tumor_vs_Normal-Gene_ID; 12881_2019_771_MOESM4_ESM.xlsx-Tumor_vs_Normal-Symbol
Genes (28): PCK1, DLAT, ACLY, MDH2, IDH3G, SDHC, DLST, IDH2, SUCLG2, OGDH, SDHB, SUCLA2, CS, FH, SDHD, PCK2, DLD, OGDHL, PDHB, IDH3A, PDHA1, IDH1, ACO1, ACO2, SDHA, SUCLG1, MDH1, PC

Column: 12881_2019_771_MOESM2_ESM.xlsx-DESeq_brief-Gene_symbol
Caption: of glycolysis and suppression of mitochondrial respiration may occur in COAD (Additional files 1, **2**)  Table S1. Differential expression profiles of “Glycolysis/Gluconeogenesis” KEGG pathway genes in colon adenocarcinomas compared to normal tissues (TCGA data). The color scale indicates the degree of change. (XLSX 836 kb)
Genes (46): PGM1, ENO1, G6PC2, ADH1A, PGK2, ACSS2, HK3, LDHB, PCK1, PFKM, ADH6, LDHAL6B, HKDC1, PGK1, GAPDHS, GPI, ALDH3B1, ALDH3B2, TPI1, ALDH3A2, ALDH2, ALDOB, ADH5, LDHA, ALDOC, ALDH1B1, PKM, HK2, DLAT, ADPGK, PFKP, ACSS1, PDHB, ALDH1A3, PCK2, G6PC3, BPGM, ADH1B, ENO3, ALDH9A1, G6PC1, DLD, GALM, ADH1C, GCK, GAPDH

Column: 12881_2019_771_MOESM2_ESM.xlsx-edgeR_extended-Gene_ID; 12881_2019_771_MOESM2_ESM.xlsx-edgeR_extended-Symbol
Genes (47): MINPP1, ADH6, TPI1, HK1, ADH4, PCK1, ACSS2, HK2, HK3, ALDOC, HKDC1, DLD, ENO1, PGAM1, ADH1B, ADH1C, LDHB, ALDOA, LDHA, ALDH1A3, BPGM, ALDH1B1, PGM1, PFKP, GAPDH, PDHB, ALDH3B2, ADH5, PCK2, ADPGK, PKLR, ALDH9A1, GPI, ALDH3A2, PFKM, GALM, ALDH3B1, PGK1, PGM2, DLAT, ACSS1, ENO3, PKM, PDHA1, ALDH2, G6PC3, ENO2

Column: 12881_2019_771_MOESM6_ESM.xlsx-DESeq_brief-Gene_symbol
Caption: (CIMP-high) and is not limited by “Metabolic” molecular subtype (CMS3) according to consensus classification [**6**]  Table S3. Differential expression profiles of “Glycolysis/Gluconeogenesis” KEGG pathway genes in CIMP-high colon adenocarcinomas compared to non-CIMP ones (TCGA data). The color scale indicates the degree of change. (XLSX 266 kb)
Genes (29): HK3, PCK2, PDHA1, ADH4, LDHA, PKLR, TPI1, ALDH1B1, ALDOA, PCK1, PGAM1, FBP2, GAPDH, ENO2, G6PC3, ALDH3A2, ACSS1, PFKP, MINPP1, HK1, PGAM4, PGM2, BPGM, ENO1, GPI, ADPGK, PKM, HK2, ACSS2

Column: 12881_2019_771_MOESM6_ESM.xlsx-edgeR_extended-Gene_ID; 12881_2019_771_MOESM6_ESM.xlsx-edgeR_extended-Symbol
Genes (48): PDHB, DLAT, ENO1, ALDOC, ADH4, DLD, ACSS2, ALDOA, G6PC3, HKDC1, ADPGK, ADH5, PKM, ADH1C, ALDH9A1, PGAM1, ACSS1, PKLR, ALDH3B2, PCK1, LDHB, ALDH1B1, PGM2, TPI1, ALDH2, PCK2, PFKM, ADH1B, ALDH3B1, ALDH3A2, HK3, GPI, ENO2, ENO3, PFKP, ADH6, BPGM, LDHA, PGK1, HK1, PDHA1, ALDH1A3, ALDOB, HK2, PGM1, GAPDH, MINPP1, GALM
